Paper: PMC6234383
Gene lists read by software from the paper's tables and supplementary files (Rummagene). Names were converted to human gene symbols, whatever the organism studied; row order is not kept.

Column: mmc2.xlsx-Renalase-2_specific_binding-Ensembl_Gene_ID
Caption: Supplementary material
Genes (21): HRNR, CALML5, LYZ, SFN, H1-4, TPI1, GAPDH, SEMG1, SERPINB3, HSPB1, H2AC4, SBSN, POTEF, CASP14, H4C1, CSTA, SERPINB4, ANXA2, DSP, YWHAZ, FLG

Column: mmc2.xlsx-Renalase-2_specific_binding-Gene_Name
Caption: Supplementary material
Genes (22): HSPB1, LGALS7, SERPINB4, TPI1, SEMG1, HRNR, YWHAZ, FLG, SERPINB3, CASP14, GAPDH, LYZ, H4C1, CSTA, SFN, ANXA2, DSP, POTEF, CALML5, H1-4, H2AC4, SBSN
